Gene lists read by software from the paper's tables and supplementary files (Rummagene). Names were converted to human gene symbols, whatever the organism studied; row order is not kept.

Genes (6): COX4I1 MT-CO1 NDUFB8 SDHB TM4SF19 UQCRC2
Column: 41467_2024_47108_MOESM7_ESM.xlsx-Figure7E-Unnamed_2; 41467_2024_47108_MOESM7_ESM.xlsx-Figure7E-Unnamed_28

Paper: PMC10981689
